Paper: PMC7519550
Source: Rummagene, which extracts columns of genes from supplementary tables. Genes are given as human symbols even where the study used another organism, and not in the table's order.

Column: 12860_2020_Article_313.nxml--Gene; 12860_2020_Article_313.nxml--Candidate_Reference_Gene
Caption: and A2 (and combined mentioned as MCF-7) and log2 (TPM) as seen in Table **4**  Pearson’s Correlation between Cq values from culture A1 and A2 from RT-qPCR and log2 (TPM)ACTBGAPDHRPL13APGK1HSPCBPUM1CCSER2HNRNPLPCBP1SF3A1
Genes (10): ACTB CCSER2 GAPDH HNRNPL HSP90AB1 PCBP1 PGK1 PUM1 RPL13A SF3A1
